Paper: PMC10722270
Gene lists read by software from the paper's tables and supplementary files (Rummagene). Names were converted to human gene symbols, whatever the organism studied; row order is not kept.

Column: Table_5.docx-0-Gene
Caption: Click here for additional data file
Genes (7): CASP4, CASP5, GAPDH, GSDMD, HLA-DRA, IRF1, IRF2
